Paper: PMC11390871
Gene lists read by software from the paper's tables and supplementary files (Rummagene). Names were converted to human gene symbols, whatever the organism studied; row order is not kept.

Column: 41598_2024_72354_MOESM1_ESM.pdf-4-Coding_genes
Genes (30): ADAMDEC1, APOL1, APOM, ARPC1B, ATRN, B4GAT1, CALU, CD5L, CHL1, CLSTN1, CP, EGFR, ENDOD1, F13A1, F2, FCN1, FCN3, H6PD, ICOSLG, IL18BP, LDHA, MASP2, NRP1, PGLYRP1, PODXL, QSOX1, SOD1, SSC5D, TGOLN2, VNN1

Column: 41598_2024_72354_MOESM1_ESM.pdf-5-C1R
Genes (36): AGT, APCS, APOA2, APOC1, APOC2, APOC3, APOE, APOH, C1QA, C1QB, C1QC, C3, C5, C9, CA1, CA2, CFB, CFD, COL1A1, CRP, CST3, F10, F12, F9, FN1, HBD, IGF2, KNG1, KRT14, LRG1, MB, PLG, SERPINA3, SERPINC1, TGFB1, TIMP1

Column: 41598_2024_72354_MOESM1_ESM.pdf-6-RBP4
Genes (36): A1BG, AHSG, ALDOA, ALDOB, AMBP, AMY2A, ANG, APOB, APOD, APP, C4BPA, CAT, F11, FUCA1, GAPDH, GC, HLA-A, HPX, HRG, IGF1, ITGB3, KLKB1, KRT1, KRT6B, LCAT, PF4, PPBP, PROC, S100A8, SERPINA5, SERPINE1, SHBG, SLPI, TTR, VTN, VWF

Column: 41598_2024_72354_MOESM1_ESM.pdf-7-SERPING1
Genes (36): APOA4, ASGR2, BCHE, C2, C8A, C8B, C8G, CFI, CKM, CLEC3B, COL1A2, CSF1R, CTSD, ENO1, F13B, GP1BA, GSN, ICAM1, ITGB1, LAMB1, LDHB, MPO, P4HB, PFN1, PROS1, PSAP, REG1A, RNASE1, S100A9, SERPINA6, SERPINA7, SERPIND1, THBS1, TPM2, TUBB, UMOD

Column: 41598_2024_72354_MOESM1_ESM.pdf-8-SLC3A2
Genes (36): C1S, C4A, C4B, C7, CD14, CETP, CFH, CLU, CTSG, DBH, F7, FGFR1, HSP90AB1, HSPA5, HSPA8, IL6R, ITGA2B, KIT, KRT16, LAMC1, LAMP1, LPA, LTA4H, MBL2, MGP, MMP2, PF4V1, PTPRF, RNASE2, SAA1, SAA2, SERPINF2, SOD3, SPARC, SRGN, TFPI

Column: 41598_2024_72354_MOESM1_ESM.pdf-9-IGF2R
Genes (36): ACAN, ACE, ANPEP, B4GALT1, C6, CD44, CD99, CDH1, COL6A1, COL6A3, CPN1, ENG, F5, FAH, HSP90B1, ICAM2, IGFBP2, IGFBP3, KRT10, KRT13, LAMP2, LBP, LCP1, MMP9, NCAM1, NID1, PEPD, PKM, PRG2, PRKCSH, PVR, SELL, SELP, TIMP2, VCL, XK

Column: 41598_2024_72354_MOESM1_ESM.pdf-10-PAM
Genes (36): AZGP1, C4BPB, CALR, CCN2, CD9, CDH2, CFL1, CFP, CPN2, CR2, CTSS, DPP4, FBLN1, FLG, FLNA, GPX3, GRN, IGFBP4, IGFBP5, IGFBP6, ITIH1, ITIH2, LAMA2, MRC1, MSN, MST1, PON1, PROZ, PTPRG, PZP, SERPINA4, STOM, TKT, TNC, TNXB, VCAM1

Column: 41598_2024_72354_MOESM1_ESM.pdf-11-BLVRB
Genes (35): AFM, BTD, CACNA2D1, CAMP, CDH5, CFHR2, COL18A1, COMP, CTSC, EPHA4, FBN1, FLT4, GDI2, GP5, ICAM3, IGFALS, IL6ST, KRT2, KRT6C, KRT9, LUM, MAN1A1, MASP1, MCAM, NAGLU, PDIA3, PRDX2, PRSS3, PTGDS, RNASE4, SAA4, SELENOP, SERPINB4, SERPINF1, THBS4

Column: 41598_2024_72354_MOESM1_ESM.pdf-12-APOC4
Genes (35): ACTB, ACTG1, B2M, BASP1, CDH13, CFHR1, CFHR3, CLTC, CTBS, DEFA3, FABP5, GPLD1, GSTO1, HBA1, HBB, HBG2, HGFAC, HSPG2, INHBC, ITIH3, KRT17, LRP1, LYZ, NOTCH2, PLTP, PPIA, PRDX1, RAP1B, RELN, RPL11, TMSB4X, TPI1, TUBA1B, XK, YWHAZ

Column: 41598_2024_72354_MOESM1_ESM.pdf-13-LGALS3BP
Genes (34): ADIPOQ, ALCAM, AOC3, APOF, BST1, CNTN1, CST6, DSG2, ECM1, EFEMP1, ENPP2, FAP, FCN2, FGL2, FSTL1, GPNMB, HABP2, IGFBP7, ITIH4, LMAN2, LSAMP, LTBP1, MAN2A1, MMRN1, NID2, PCOLCE, PLA2G7, PON3, POSTN, PTPRJ, PTPRS, SPARCL1, SPP2, TGFBI

Column: 41598_2024_72354_MOESM1_ESM.pdf-14-SVEP1
Genes (34): ABI3BP, ACTBL2, ADAMTS13, ADAMTSL2, ADAMTSL4, ADGRF5, ADGRG6, CCDC126, CD109, CD163, CFHR4, CILP2, CNDP1, CPB2, FERMT3, FLG2, GGH, HMCN2, HRNR, MEGF10, MEGF8, OAF, PCSK9, PI16, PLXDC2, PRAP1, PRG4, ROBO4, SBSN, SERPINA11, STK11IP, SYNPO, TREML1, VASN

Column: 41598_2024_72354_MOESM1_ESM.pdf-15-PGLYRP2
Genes (35): ADA2, APMAP, B3GNT2, C1QTNF3, C1RL, C1orf56, CADM1, CBLN4, CD93, CFHR5, CNTN3, CRTAC1, CTSF, CTSZ, DPEP2, FETUB, FUCA2, GLIPR2, GNPTG, HEG1, IL1RAP, MARCO, MEGF9, MMRN2, OLFM1, OMD, PCYOX1, PEBP4, PROCR, RARRES2, SEMA4B, SERPINA10, SH3BGRL3, STAB1, TUBB1

Column: 41598_2024_72354_MOESM1_ESM.pdf-16-MINPP1
Genes (8): ANGPTL3, COLEC10, CPQ, FCGBP, HPSE, HYOU1, LYVE1, TLN1
